Paper: PMC9977775
Source: Rummagene, which extracts columns of genes from supplementary tables. Genes are given as human symbols even where the study used another organism, and not in the table's order.

Column: 41416_2022_Article_2102.nxml--Unnamed_7
Genes (8): EXT1 BRAF PTPN1 NF1 MET TP53 FGFR2 EGFR

Column: 41416_2022_2102_MOESM6_ESM.xlsx-Supplementary_table_3-Unnamed_2
Caption: clinical groups (ES, OMT and OMT+). The mutational landscape of all patients revealed that TP5**3**  Supplementary table 3
Genes (71): JAK3 FGFR4 RICTOR ATR PIK3R1 KDR SMO IGF1R MPL SH2B3 KRAS IL7R MET MTOR JAK1 FGFR2 FRS2 CCND2 ERBB4 ALK ARID1A GNAS STAG2 IDH2 RET RAD51C CTNNB1 FANCA PIK3CB BRAF CCND3 CSF1R FLCN MITF CSF3R GNA11 IDH1 PRKCH ROS1 EGFR CCND1 PTPN11 ATM FLT3 BRCA2 TP53 CDKN2B ERBB3 PIK3CA NF1 FBXW7 INPP4B POLE KIT ERBB2 CDKN1A BAP1 TSC1 IGF2 PTEN AR CDKN2A MAP2K2 TSC2 MAP2K1 PALB2 NF2 PTCH1 GATA3 STK11 PDGFRA

Column: 41416_2022_2102_MOESM5_ESM.xlsx-Supplementary_table_2-Unnamed_2
Caption: In our cohort, **2**  Supplementary table 2
Genes (35): PIK3CA AKT1 TERT PTEN KRAS FGFR2 RAF1 JAK3 EGFR FOXL2 KIT JAK2 SMO PDCD1LG2 PTPN11 BRCA2 PDGFRB RET CDH1 CDK6 MYC MAP2K2 BRAF VEGFA NF1 GNAS MTOR ESR1 TP53 ALK BRCA1 FGFR1 ERBB2 MET CCND1
